Paper: PMC12774294
Gene lists read by software from the paper's tables and supplementary files (Rummagene). Names were converted to human gene symbols, whatever the organism studied; row order is not kept.

Column: JGS-74-143-s001.pdf-15-WY
Genes (7): ADK, BSG, AR, NDP, ERMAP, ID1, MTR
